Paper: PMC10764730
Gene lists read by software from the paper's tables and supplementary files (Rummagene). Names were converted to human gene symbols, whatever the organism studied; row order is not kept.

Column: 41598_2023_Article_51025.nxml--Gene_symbol
Caption: The Venn diagram analysis revealed that among the differentially expressed genes, only **2**  Commonly up-regulated genes list in both human hand-reared young marmosets and aged marmosets5S_rRNAC6FAM227AHORMAD1IDO2MBL2MCMDC2PTGIRRPL31SCGB3A2SLC18A2SLC23A3SNORA11SNORD112SNORD113snoU109snoU13TAS2R5TBXAS1TRAF5U1U6VTNY_RNA
Genes (15): C6, FAM227A, HORMAD1, IDO2, MBL2, MCMDC2, PTGIR, RPL31, SCGB3A2, SLC18A2, SLC23A3, TAS2R5, TBXAS1, TRAF5, VTN
